Paper: PMC12686445
Source: Rummagene, which extracts columns of genes from supplementary tables. Genes are given as human symbols even where the study used another organism, and not in the table's order.

Column: 44321_2025_Article_325.nxml-Table_4-Proteins
Genes (44): ACP3 ADAMTS13 ADAMTSL2 AQR ASGR2 CD14 CDH11 CDH13 CDH2 CDH5 CDHR5 CHID1 CTSB CYP1B1 DNAJC3 DSG2 EBI3 EFEMP1 EFEMP2 EIF2B2 ELN EVC2 FBLN5 FBN1 FN1 HSPG2 ITIH3 MMP19 MMP2 NOTCH3 PAPLN PCDH1 PCDH12 PGLYRP2 PIP5K1C PLTP PROS1 QSOX1 RFNG SHBG SVEP1 TFR2 TNFAIP6 VCAN

Column: 44321_2025_325_MOESM1_ESM.pdf-9-Preoxtepinre_ssion
Genes (65): A2ML1 ABLIM1 ADAMDEC1 ALOX12B ANXA9 APOM AQR ARHGAP10 ATP6AP2 C1R CCL16 CCL21 CCN5 CFD CHAD CHL1 CNOT1 CPNE3 CREG1 CTSV CYB5A EFEMP2 ENSA F8 FCN3 GGCT GOSR1 HPRT1 IDH1 IMPA2 ISLR KLK10 LECT2 MCF2L MGRN1 MYO1D NDUFA3 NHERF1 NRP2 PAPLN PDCD6 PDGFB PFDN1 PHGDH PIGR PIP5K1C PNP PPL PSMA7 PSMD11 QSOX1 RAB11FIP3 RECK SCGB1D2 SERPINB7 SMCHD1 SSC5D TGM5 TMCC2 TMEM212 TNFAIP8 TTC24 VNN1 VPS26A WDR91

Column: 44321_2025_325_MOESM1_ESM.pdf-9-Protein
Genes (67): ACP1 ACP3 ACP5 AHCY ANK1 ANXA7 APEH B4GALT1 BDNF C4BPB CA6 CAPN2 CBR1 CD99 CDH2 CES1 CPM CPN2 CSRP1 DSP ELN ENO3 ERCC2 F8A1 FBLN1 FDXR FLG GLUL GPX3 GYS1 IDE IGFBP2 IGFBP3 IGFBP5 JUP KRT10 KRT13 KRT5 LBP LGALS3 LORICRIN MGAT1 NAGA NF1 OGN PI3 POLR2A PON1 PSMA1 PSMA2 PSMA3 PSMA4 PSMB1 PTPRB PTPRG PZP RASA1 SELL SFPQ SPRR2D ST6GAL1 TGM1 TIMP2 TYMP UBA1 VCAM1 WARS1

Column: 44321_2025_325_MOESM1_ESM.pdf-9-Protein_1
Genes (67): ASAH1 ASPH BLMH CAP1 CD81 CKAP4 CYP27A1 DCD DNAJC3 DNASE1L3 DSC1 DSC2 DSG1 DSG2 EBI3 EFEMP1 EIF3I FGL1 FGL2 FLNC GAS6 GPLD1 HABP2 HBG2 HSPG2 IHH IRAG2 ITGA7 ITIH3 KRT76 KRT83 LGALS3BP LRP1 LYZ MADCAM1 MFGE8 MSLN MYO1E NPC2 NUCB1 NUCB2 PCDH1 PKP1 PSMA6 PSMD2 PSME1 PTPN11 RBM39 RELN RHAG RIPK1 RPL31 RPS16 RPS18 RPS28 S100A10 SELENBP1 SF3A3 SNTB1 SORD SPP2 SRPX TARBP1 TGM3 TNFAIP6 TPI1 VBP1

Column: 44321_2025_325_MOESM1_ESM.pdf-9-Protein_2
Genes (64): AGR3 AIDA APPL2 BPIFA2 BPIFB1 BPIFB2 CERS5 CHST13 COG3 CPNE2 CRELD1 CYFIP2 DCHS1 DDX60 DENND6A EVPL FAM161B FAM20A FAM76A FOXRED1 FRZB GGH GSDMA HGD ITFG1 ITLN1 JAGN1 KHSRP KLHL15 KRT78 LFNG LRCH3 LRRC47 MAL2 MRPL48 MTMR14 NCLN NRGN OIT3 OR4D6 OXR1 PBXIP1 PCSK9 PDLIM2 PERP PGLYRP2 POF1B PREX1 PRG4 PRRC1 PSMF1 REEP6 S100A16 SDR9C7 SEC22A SERPINB12 SFRP2 SNED1 SNX29 SUSD3 TTN ZC3HAV1L ZG16B ZNF462

Column: 44321_2025_325_MOESM1_ESM.pdf-10-MAOB
Genes (67): ADGRE5 ADH7 ALDH3B1 ALDH9A1 AOAH BLVRB CAPG CASP14 CASP4 CCN2 CCND3 CDA CDH5 CFP CRABP2 CTNNA1 EIF2B2 FBN1 GLRX GPX4 GSK3A GSS HAL HTT KDELR2 KRT2 KRT9 LGALS7 MAN1A1 MARCKS MASP1 MDH1 ME1 MPL PEBP1 PIK3CG PPM1F PPP1R2B PRCP PRDX2 PRSS3 PSMA5 PSMB10 PSMB2 PSMB5 PSMB6 PSMB8 RGS6 RPL35 RPL5 RPS5 S100A11 S100A7 SAA4 SELENOP SERPINB3 SERPINB4 SERPINB5 SFN SLC6A4 SPRR2A SRI SULT1A1 THBS2 TMOD1 UBA7 YWHAQ

Column: 44321_2025_325_MOESM1_ESM.pdf-10-INPP5A
Genes (66): ACSF3 ADAMTSL4 ADGRD1 ADPRM ANGPTL8 ASPRV1 ATP6AP1 BCL2A1 CAVIN1 CDSN CERKL CLPP CYP1B1 CYP20A1 DDI2 DPYSL2 ECM1 EMC10 ERFE FBLN7 FCN2 FER1L6 FLG2 GPNMB GPR15LG HBM HERC4 KPLCE KPRP KRT24 KRT71 KRT72 KRT80 LRRC8B LTBP2 MYLK MZT2B NAPRT OLFML1 PAMR1 PARP14 PLA2G4E PLBD1 PON3 POSTN PPP2R5D PSAPL1 PSMD6 PTPRO QPCT RAP1GAP2 RCN1 RFTN1 RUNDC3A SBSN SHH SIRPB1 SLC35D3 SVEP1 TP53I3 TRIP10 VIT YOD1 ZDHHC20 ZIK1 ZNF841

Column: 44321_2025_325_MOESM1_ESM.pdf-10-SPRR2F
Genes (67): ABRACL ADA2 ALOXE3 ANAPC1 ARL6 B3GNT5 BKGD C1RL C1orf56 CDHR5 CHD8 CHID1 COPS7B CRCT1 CRISPLD2 CRTAC1 CTSF DCTN5 DESI2 DPAGT1 FBLN5 FEZ1 FGFBP2 GGA3 GPR108 HEATR1 IL36G IL37 KLK11 KLK14 KRT12 KRT23 MARCO MMP19 MUC5B MYL10 NT5DC2 OTULINL PCDH12 PDGFD PEBP4 PEF1 PFDN5 PLSCR4 PNN PRTFDC1 PSMD1 RARRES2 RETN RMI1 RNASE7 RNPEP S100A14 SCPEP1 SLK SMOC1 SPINK5 SPON2 SRP68 TECR TOMM7 TREX2 TUBA4B UACA VAT1 VPS54 WDR77

Column: 44321_2025_325_MOESM1_ESM.pdf-11-CRIP1
Genes (28): APOC4 BID CARD18 CDH11 CDH13 CDH6 CRIP2 CTSC GALC HNRNPM HSPA2 INHBC LAMB2 LUM MTPN NPEPPS PLTP PPT1 PRELP PSMD7 RENBP SERPINB9 SGSH ST13 SUB1 SUCLG1 USP14 ZNF132

Column: 44321_2025_325_MOESM1_ESM.pdf-11-BNC2
Genes (28): ACP7 ADAMTS13 ADAMTSL2 ATG4D C6orf120 CARM1 CHMP1B COPS6 CPNE8 EVC2 GDPD3 KRT27 KRT73 KRT77 KRTAP13-1 KSR1 LSR MDGA2 NCCRP1 OAF PLD3 SERPINA12 SMIM5 STX12 TADA2B UBE3B VPS36 WDFY1

Column: 44321_2025_325_MOESM1_ESM.pdf-11-TAC3
Genes (28): ANGPTL3 CLEC11A CPA4 CPQ FBXO7 GNPTG HIGD1A ITM2B JAG2 KMT2B LHFPL6 MAGED2 MEMO1 MINPP1 NEU2 NOTCH3 PCOLCE2 PCYOX1 PFDN2 PLXNA1 PUF60 RFNG SBNO2 SCOC SERPINA10 SERPINB13 TFR2 THSD7A
